Paper: PMC7963104
Source: Rummagene, which extracts columns of genes from supplementary tables. Genes are given as human symbols even where the study used another organism, and not in the table's order.

Column: Table_4.XLSX-DEGs-Phosphatidylinositol_signaling_system
Caption: Click here for additional data file
Genes (47): AADAT, ABRAXAS1, ACER2, ACYP2, ADCY7, AK9, B3GALNT1, BCKDHB, CALML4, CDS1, CHPT1, CSGALNACT2, CTPS2, CYFIP1, DIAPH2, ENO2, FGFR2, GALNT18, GALNT9, GCNT4, GFUS, GNB1, GUCY1A1, GUK1, HAGH, HAO1, HDAC4, INPP5B, ITGA6, MAD1L1, MGAT4D, MTMR14, NT5C3A, PIK3CB, PIP4K2B, PPP2CB, PRKAG2, PRPS2, PTK2, QDPR, RBBP8, RDH10, SPATA13, SPDYA, ST6GAL1, ST6GAL2, TOP3B

Column: Table_4.XLSX-lncRNA-cis_target-Metabolic_pathways
Caption: Click here for additional data file
Genes (263): AACS, AARS1, ACACA, ACAT2, ACSL6, ACTR3, ACTR3B, ACVR2A, ADCY3, ADCY5, ADCY7, ADCY9, ADPGK, AFMID, AGK, AGT, AK5, ALG11, ALG3, ALYREF, AMPH, AP2A2, ARPC1A, ARPC1B, ARPC5, ATP5PD, ATP6V0E1, ATP6V1C1, AXIN2, BCAS2, BCL6, BMP7, BMPR2, BUD31, C1D, CA9, CAB39L, CACNA1D, CACNA1G, CARS2, CBLB, CBY1, CDK6, CGA, CHAD, CHDH, CHMP4B, CHST10, CHSY3, CNOT2, CPOX, CPSF4, CREB3, CREB3L2, CREBBP, CSTF2, DCP1A, DCT, DGKI, DHX15, DHX8, DIAPH2, DIS3L, DLG1, DPM1, DPYS, E2F1, E2F3, ECHS1, EDC3, EGR1, EHD3, EIF3H, EIF3I, EIF4E1B, EIF4G1, EIF4G3, ELOVL5, EPN3, ERBB4, FGFR4, FNIP1, FYN, GAD1, GADD45B, GALK1, GALNT1, GALNT10, GBA2, GCLC, GCNT3, GFUS, GNA12, GNA13, GNG7, GRB2, GSN, GSTK1, GTF2A2, GTF2F2, HACD2, HAO1, HARS1, HDAC1, HEXA, HGS, HIPK1, HMOX2, HNRNPM, IDS, IDUA, IGF2R, IL6, IMPDH2, INPP4B, ISY1, ITGB4, JAM3, KCNMB4, KCNU1, KMT2C, LAMC1, LAMC2, LAMTOR5, LARS2, LSM5, MAP2K1, MAP2K6, MAPK13, MAPK14, MC1R, MCM4, ME3, MGAT1, MGST1, MLYCD, MRPL14, MRPL18, MRPL33, MRPS17, MRPS7, MYH15, MYL2, MYLK, NAGA, NAPRT, NDUFA2, NDUFA6, NMNAT2, NOTUM, NOX1, NPR2, NRG3, NSD1, NUDT7, NUP85, ORAI2, P4HA2, PAOX, PARD6B, PCF11, PCK1, PCYT1A, PCYT2, PDE1C, PDE4B, PDE6B, PDE7B, PDGFB, PEX1, PHKG1, PHYKPL, PIGF, PIGT, PIK3C2G, PIK3CB, PLCB1, PLCD1, PNLDC1, POMC, PPP1CC, PPP2CA, PPP3R1, PRKAR2A, PRKDC, PSD, PSPH, PTPN1, PTPN11, PTPN5, PTPRB, PTPRF, PTPRR, PXMP4, PYCR1, RAD9B, RAE1, RAF1, RAN, RAPGEF6, RARS2, RASA2, RBBP4, RBKS, RBMX, RGMA, RHOQ, ROCK1, RP9, RPL26L1, RPL3, RPL4, RPL6, RPL8, RPN2, RPP14, RPS6KA3, RRM2B, RSPO1, SACM1L, SETDB2, SH2B2, SH3GL3, SHC3, SKP1, SLU7, SMG7, SMPD2, SMURF1, SNRPD1, SOCS4, SOD2, SORBS1, SOST, SRC, ST3GAL3, ST3GAL6, STK11, SUMO2, TAB1, TAF13, TAF3, TAF6, TBL1X, TBL1XR1, TBPL2, TCF7, TENT4A, TENT4B, TGDS, TGS1, THOC1, TK1, TKT, TLN1, TPM2, TRAF3IP2, VPS29, WEE2, WNT9B, XDH, YARS1, ZMAT2

Column: Table_4.XLSX-lncRNA-trans_target-Metabolic_pathways
Caption: Click here for additional data file
Genes (1245): AAAS, AADAT, ABAT, ABL1, ABL2, ABRAXAS1, ACADL, ACADS, ACADSB, ACAP2, ACER2, ACMSD, ACO2, ACSBG2, ACSS1, ACSS2, ACTR3, ACTR3B, ACVR1, ACVR1B, ACVR1C, ACVR2A, ACYP2, ADAM17, ADAR, ADCY7, ADCYAP1, ADRB1, ADRM1, ADSL, ADSS1, AFG2A, AGK, AGPAT3, AGPAT4, AGXT2, AK3, AK4, AK7, AK9, AKR1A1, AKR1D1, AKT1, ALDOC, ALG1, ALG6, ALOX5, AMBRA1, AMDHD1, AMPD3, ANAPC10, ANAPC13, ANGPT2, ANGPT4, ANTXRL, AOX1, AP2B1, APAF1, APC, APH1A, AR, ARFGAP3, ARFGEF2, ARG2, ARHGAP17, ARHGAP5, ARHGEF12, ARHGEF18, ARHGEF4, ARHGEF6, ARHGEF7, ARPC1B, ARPC3, ARPC5, ASAH1, ASAP1, ASH1L, ASNS, ASPA, ATF4, ATG13, ATG16L1, ATG2B, ATG5, ATG7, ATIC, ATP1B4, ATP2B2, ATP5MC1, ATP5PD, ATP5PF, ATP6V0A4, ATP6V0B, ATP6V1B2, ATP6V1C2, ATP6V1G1, ATR, AXIN2, AZIN2, B3GALNT1, B3GALNT2, B3GALT2, B3GAT1, B4GALNT3, B4GALNT4, B4GALT5, BAG1, BAG2, BAMBI, BBOX1, BCAS2, BCKDHB, BCL10, BCL2A1, BCL6, BDH2, BDNF, BID, BIN1, BIRC2, BIRC6, BIRC7, BLM, BMP4, BMP5, BMPR1A, BRCC3, BRIP1, BST1, BUB1, BUB1B, BUD31, C1GALT1C1, C3, C5, CA6, CA7, CA8, CAB39, CAB39L, CACNA1B, CACNA1E, CACNA1I, CACNA2D1, CACNA2D3, CACNA2D4, CACNG5, CALCB, CALML4, CAMK2A, CAMK2D, CAMK2G, CAMKK2, CANX, CAPN11, CAPN2, CAPZA1, CAPZA2, CAPZA3, CASP10, CASP2, CASP3, CASP7, CASP9, CASR, CBLB, CBR4, CCK, CCKAR, CCN4, CCNA1, CCNB2, CCNB3, CCND1, CCND2, CCND3, CCNH, CDC14B, CDC20, CDC27, CDC40, CDC42, CDC5L, CDK6, CDKN1B, CDS1, CEPT1, CER1, CFL2, CFLAR, CHAC2, CHEK2, CHMP1B, CHMP2B, CHMP4C, CHPF, CHPT1, CHRM4, CHRNA1, CHRNB3, CHST9, CHSY1, CHSY3, CIITA, CKB, CKMT2, CLIP1, CLNS1A, CLTC, CMPK1, CMPK2, CNOT2, CNOT4, CNOT6, CNOT8, CNR1, COL6A3, COL6A6, COL9A3, COLGALT2, COMT, COP1, COQ2, COQ5, COQ7, CPSF2, CPSF3, CREB1, CREB3, CREB3L1, CREM, CRKL, CRYAA, CRYL1, CSF1, CSGALNACT2, CSNK1D, CSNK2A1, CSNK2A2, CSTF1, CTNNBL1, CTNND2, CTPS2, CTSH, CTSO, CTSS, CUL1, CUL2, CUL4B, CUL5, CYFIP1, CYLD, DAAM1, DAB2, DARS1, DCP1A, DCP2, DCT, DDC, DDIT3, DDX42, DDX6, DERA, DERL3, DFFA, DGAT2, DGKB, DGKE, DGKZ, DHODH, DHTKD1, DHX33, DIABLO, DIAPH2, DIAPH3, DIS3L, DKC1, DKK2, DLAT, DLD, DLG2, DNAJB2, DNAJC5, DNM1L, DNM3, DPM2, DPYD, DPYS, DRD5, DROSHA, DTX2, DTYMK, DUSP10, DUSP7, DYNC1H1, DYNC1I2, DYNC1LI1, DYNC1LI2, DYNC2H1, E2F4, EARS2, ECHDC1, EDN2, EDN3, EDNRA, EDNRB, EEA1, EEF1A2, EGF, EHD3, EHHADH, EHMT1, EIF1B, EIF2AK1, EIF2AK3, EIF2AK4, EIF2B1, EIF2B5, EIF2S1, EIF3A, EIF3G, EIF3H, EIF4A2, EIF4A3, EIF4E1B, EIF4E2, EIF4EBP1, EIF4G2, EIF6, ELK4, ELOVL2, EME2, ENAH, ENDOG, ENO2, ENO4, ENOPH1, ENPP7, ENTPD2, ENTPD5, ENTPD8, EP300, EPN3, EPS15, EPS15L1, ERBB4, ERCC8, EREG, ERLEC1, ERN1, ERO1A, ERP29, ESD, ESPL1, ETF1, EXOC7, EXOSC10, EXOSC3, EXT1, EXT2, EXTL2, EZR, F2RL2, F2RL3, F3, FAAP100, FADS1, FANCA, FANCC, FARS2, FAS, FASN, FBXO5, FBXW11, FBXW8, FCSK, FGD3, FGF1, FGF18, FGF20, FGF3, FGFR1, FGFR2, FGFR3, FH, FHIT, FKTN, FLT1, FLT3, FNIP2, FOXG1, FOXO4, FUT7, FUT9, FXYD2, FZD1, FZD5, FZD6, FZD7, GAB1, GABRA1, GABRA2, GABRA6, GABRB2, GABRR1, GAD1, GADD45B, GAL, GAL3ST1, GALK1, GALM, GALNT1, GALNT10, GALNT11, GALNT13, GALNT16, GALNT17, GALNT18, GALNT6, GALNT9, GALR1, GALR3, GANC, GATM, GBGT1, GCG, GCK, GCLC, GCNT1, GCNT4, GEMIN6, GEMIN8, GFUS, GGCT, GGT1, GGT5, GGT7, GHRHR, GIP, GIT2, GJA1, GK, GLCE, GLDC, GLRA1, GLRA2, GLRA3, GLRB, GMDS, GNA11, GNA13, GNAI1, GNAO1, GNAS, GNB1, GNB4, GNE, GNG12, GNG4, GNL2, GOT1, GPHN, GPI, GPLD1, GPX7, GPX8, GRB2, GREM2, GRIA2, GRIN3A, GRK4, GRK6, GRK7, GRM1, GRM2, GRM7, GRP, GRPR, GSS, GSTZ1, GTF2A1, GTF2A1L, GTF2B, GTF2E1, GTF2E2, GTF2H3, GTF2I, GTF2IRD1, GTPBP4, GUCY1A1, GUK1, GUSB, GXYLT1, GYG1, GYG2, HAAO, HACD3, HADHA, HAGH, HAO1, HAO2, HDAC2, HDAC4, HEATR1, HERC2, HEXA, HEXD, HGS, HIBCH, HIF1A, HMBS, HMOX2, HNRNPK, HOMER2, HPGDS, HPRT1, HSP90AA1, HSP90B1, HSPB1, HTR1B, HTR1D, HTR2B, HTR2C, HTR4, HTR6, HYI, IAPP, IARS1, IARS2, ID2, IDH3A, IDUA, IFNAR1, IFNGR1, IFNGR2, IGBP1, IGF1R, IGF2, IKBKB, IL18, IL2RA, IL2RB, IL4I1, IL7R, IMPA1, INPP4A, INPP4B, INPP5A, INPP5B, INPP5F, INPP5J, IP6K1, IPMK, IQSEC1, IQSEC3, IRAK4, IRF1, IRS4, ITCH, ITGA2, ITGA4, ITGB2, ITGB5, ITPA, ITPKB, JAG2, JAM2, JUN, KARS1, KAT2B, KITLG, KMT2A, KMT2C, KPNA2, L2HGDH, LAMB4, LAMC1, LAMP2, LAMTOR3, LAMTOR5, LCLAT1, LFNG, LGR4, LGR6, LIAS, LIMK2, LIN54, LMNB1, LPAR1, LPAR2, LPAR3, LPAR5, LPAR6, LPIN1, LPIN2, LSG1, LSM6, LSP1, LTA4H, LTBP1, MAD1L1, MAD2L2, MAGI1, MAML1, MAML3, MAN1A1, MAN1C1, MAP2K3, MAP3K13, MAP3K2, MAP3K4, MAP3K5, MAP3K7, MAP4K3, MAPK1, MAPK14, MAPK8, MAPK8IP1, MAPK8IP3, MAPKAP1, MAPKAPK3, MAPKAPK5, MAPT, MAT1A, MAT2B, MBTPS1, MBTPS2, MC1R, MCAT, MCCC1, MCHR2, MCM4, MCM5, MDH1, MDH2, MDM2, MECOM, MECR, MFNG, MGAT4A, MGAT4C, MGAT4D, MGRN1, MGST1, MKNK1, MKNK2, MLH1, MLYCD, MMP2, MOCS1, MPDZ, MPHOSPH6, MPST, MRAS, MRPL1, MRPL17, MRPL18, MRPL20, MRPL21, MRPL22, MRPL23, MRPL28, MRPL32, MRPL33, MRPL34, MRPL35, MRPS11, MRPS14, MRPS18A, MRPS18C, MRPS6, MRPS7, MTAP, MTHFD2L, MTM1, MTMR4, MTREX, MVB12A, MYD88, MYL10, MYLK2, MYLK3, NADK2, NANP, NARS1, NBN, NCBP2, NCOR2, NDUFA1, NDUFA10, NDUFA12, NDUFA5, NDUFA8, NDUFA9, NDUFB1, NDUFB10, NDUFB3, NDUFB8, NDUFC2, NDUFS1, NDUFS4, NDUFS6, NDUFV1, NDUFV3, NEDD4, NEDD4L, NEK7, NEO1, NFATC1, NFATC2, NFATC3, NFE2L2, NFS1, NGLY1, NIT2, NLRX1, NME7, NMNAT2, NMNAT3, NMU, NMUR1, NOB1, NOD1, NOG, NOP56, NOP58, NOX4, NPBWR1, NPFFR1, NPL, NPLOC4, NPR2, NPY5R, NR3C1, NRAS, NRBF2, NRF1, NRG2, NRG3, NRK, NSD1, NSD2, NSDHL, NT5C3A, NT5C3B, NT5DC4, NTF3, NTS, NUDT5, NUDT9, NUP155, NUP160, NUP214, NUP42, NUP85, NUP88, NUP98, NVL, OCRL, OGDHL, ORAI1, ORAI2, ORC2, ORC4, OTC, OXCT1, P2RX2, P2RX6, P2RY13, P2RY2, P2RY8, P4HA1, P4HA2, PABPN1L, PAIP1, PAK4, PALS1, PAN2, PAN3, PANK4, PAPOLA, PARD3, PARD6A, PARD6B, PARP1, PARP4, PATL2, PCBD1, PCBD2, PCK1, PCYT1A, PCYT1B, PCYT2, PDE10A, PDE11A, PDE1A, PDE3B, PDE4D, PDE5A, PDE6H, PDE7A, PDE8A, PDE9A, PDGFC, PDGFD, PDGFRA, PDPK1, PELO, PFKFB2, PFKFB3, PFKP, PGM2, PGM3, PGR, PHAX, PHKA1, PHOSPHO1, PIAS1, PIGA, PIGN, PIGP, PIGQ, PIGT, PIK3C2A, PIK3C2B, PIK3C2G, PIK3CB, PIK3CG, PIK3R1, PIK3R3, PIK3R4, PIK3R5, PIP4K2A, PIP4K2B, PIP5K1B, PKM, PKN3, PLA2G12B, PLA2G4A, PLA2G7, PLAA, PLAT, PLCB2, PLCB4, PLCE1, PLCZ1, PLD1, PLIN1, PLK4, PLN, PLOD1, PLRG1, PMS2, PNN, POFUT1, POLH, POLN, POLR1A, POLR1C, POLR1D, POLR1E, POLR1F, POLR2B, POLR2F, POLR3B, POLR3E, POLR3F, POMC, POMGNT2, POMP, POMT1, POP1, PPARD, PPCDC, PPID, PPIH, PPIL2, PPIP5K1, PPM1B, PPM1D, PPP1R12A, PPP2CA, PPP2CB, PPP2R2C, PPP2R2D, PPP2R3C, PPP2R5C, PPP3CA, PPP3CB, PPP3CC, PRDM2, PRKACB, PRKAG2, PRKAG3, PRKAR1A, PRKCA, PRKCB, PRKCZ, PRKG2, PRLR, PRPF18, PRPF19, PRPF3, PRPF38B, PRPF40A, PRPS2, PSD, PSD2, PSD3, PSEN1, PSEN2, PSMA1, PSMA2, PSMA6, PSMB2, PSMB4, PSMC5, PSMC6, PSMD2, PSMD4, PSME3, PSPH, PSTK, PTCRA, PTDSS2, PTGER4, PTGS1, PTK2, PTPN5, PTPRF, PWP2, PYCR1, PYGL, QDPR, QRSL1, RAB11B, RAB11FIP1, RAB11FIP4, RAB11FIP5, RAB4A, RABEP1, RAD21, RAD51, RAD51B, RAD51C, RAD51D, RAD52, RAD54L, RAE1, RAPGEF1, RAPGEF4, RAPGEF6, RASA2, RASGRF1, RASGRP3, RB1CC1, RBBP4, RBBP8, RBM17, RBMX, RBSN, RCL1, RDH10, RDH8, RDX, REV1, REV3L, REXO1, REXO2, RFNG, RGMA, RHEB, RHOBTB1, RICTOR, RIMKLB, RIOK2, RNF152, RNF185, RNGTT, RNMT, ROCK2, ROR1, RP9, RPL12, RPL13, RPL15, RPL17, RPL18A, RPL19, RPL26L1, RPL27, RPL27A, RPL3, RPL30, RPL31, RPL32, RPL35, RPL36, RPL37, RPL39, RPL7, RPL8, RPL9, RPN2, RPP38, RPS11, RPS13, RPS23, RPS24, RPS25, RPS3, RPS3A, RPS4X, RPS6KA2, RPS6KA5, RPS6KB1, RPS7, RRAGC, RSPO3, RUNX1, RYK, SAR1B, SBDS, SC5D, SCTR, SEC23A, SEC24B, SEC24C, SEC61A1, SEC61A2, SEPHS1, SERPINB5, SESN3, SETD3, SETD7, SETDB1, SF3A1, SF3A2, SF3B1, SF3B3, SGK2, SGMS1, SGMS2, SHC3, SHPK, SIL1, SIRT1, SKIC3, SLC38A9, SLC7A5, SLC8A3, SLU7, SLX4, SMAD1, SMAD7, SMAP1, SMC1B, SMG1, SMG6, SMNDC1, SMOX, SMURF2, SNRNP27, SNRPA1, SNRPD3, SNRPG, SNW1, SNX5, SOCS4, SORBS1, SPAM1, SPART, SPATA13, SPDYA, SPTLC3, SRF, SRM, SRRM1, SRSF6, SSR1, SSTR4, ST3GAL2, ST3GAL4, ST3GAL5, ST3GAL6, ST6GAL1, ST6GAL2, ST8SIA5, STAG1, STAM, STAMBP, STK10, STK3, STK4, STRADA, STRADB, STT3B, STUB1, SUCLG1, SUMO1, SYK, SYNJ1, SYNJ2, TACR2, TAF13, TAF2, TAF5, TAF6, TAF8, TALDO1, TANK, TARS1, TBC1D7, TBL1X, TBL3, TBXAS1, TCERG1, TCIRG1, TELO2, TENT4B, TFAM, TGDS, TGFB2, TGS1, THBD, THOC1, THOC5, THRB, THSD4, TJAP1, TJP1, TJP2, TJP3, TK2, TLN1, TLR4, TLR7, TMLHE, TMSB4X, TNNC1, TNR, TOP3B, TP53BP1, TP53I3, TP73, TPCN1, TPCN2, TPH2, TPI1, TPM1, TPM3, TPR, TRA2A, TRAF6, TRAK2, TRHR, TRIM32, TRIM37, TRNT1, TRPV4, TSC2, TSPO, TTI1, TUBB1, TUBB4B, TXNDC5, TYK2, U2AF1, U2SURP, UBA3, UBA7, UBE2D2, UBE2E3, UBE2F, UBE2G2, UBE2K, UBE2L3, UBE2O, UBE2Q1, UBE2R2, UBE2T, UBE2Z, UBE3A, UBE3B, UBE3C, UBR5, UCK1, UCK2, UGDH, UGGT2, UGT8, UMPS, UPF1, UPF3A, UPP1, UPRT, UROS, USP7, USP8, UTP15, UTP18, VANGL1, VANGL2, VCL, VDAC1, VDAC2, VDAC3, VEGFC, VIPR2, VMP1, VPS26B, VPS35, VPS37A, VPS37B, VTA1, VTN, WARS1, WASL, WBP11, WDR24, WDR33, WDR36, WDR43, WDR75, WHAMM, WIPI2, WNT10A, WNT3, WNT4, WNT5A, WNT5B, XPO1, XPO5, XRCC3, XYLB, YARS2, YBX3, YOD1, YWHAE, YWHAG, YWHAH, ZFP36L1, ZFYVE1, ZFYVE16, ZNRF3

Column: Table_3.XLSX-Sheet1-trans_taeget
Caption: signaling during spermatogenesis. Furthermore, all DEGs enriched in this pathway were up-regulated in LG (**Supplementary Table 4**)  Click here for additional data file
Genes (9): CAPZA3, CCDC42, KCNU1, LRRC18, RNF141, RSPH1, SELENOP, SPATA4, TSSK6

Column: Table_2.XLSX-trans-target-mRNA_Gene_Symbol
Caption: and most of these DE lncRNAs were also up-regulated in LGs (Figure 3B and **Supplementary Table 3**)  Click here for additional data file
Genes (1041): AACS, AAR2, AARS1, ABI1, ABTB3, ACACA, ACAD9, ACAT2, ACBD5, ACOT13, ACSF2, ACSL6, ACTR10, ACTR3, ACTR3B, ACVR2A, ADAM8, ADAMTS18, ADAMTSL3, ADCK1, ADCY3, ADCY5, ADCY7, ADCY9, ADGRB2, ADGRD1, ADNP, ADPGK, AFMID, AGFG1, AGK, AGT, AGTPBP1, AHRR, AIFM2, AK5, ALG11, ALG3, ALKBH4, ALOX5AP, ALX3, ALYREF, AMN1, AMPH, AMZ1, ANAPC16, ANKEF1, ANKIB1, ANKRD10, ANKRD42, AP2A2, AP4B1, APOBEC4, ARFIP1, ARHGAP23, ARHGAP32, ARHGDIA, ARID3B, ARID4A, ARID5B, ARIH1, ARIH2, ARL11, ARL13A, ARL8B, ARMC12, ARMC7, ARPC1A, ARPC1B, ARPC5, ASCC1, ASCC3, ASCL4, ASPSCR1, ASXL3, ATG14, ATOX1, ATP10B, ATP11C, ATP13A3, ATP23, ATP5F1C, ATP5ME, ATP5MF, ATP5PD, ATP6V0E1, ATP6V1C1, ATP7B, AVL9, AXIN2, AZIN1, B3GLCT, B3GNT3, BARX2, BBS10, BBS4, BBX, BCAS1, BCAS2, BCAS4, BCL2L15, BCL6, BCLAF1, BEND2, BEND4, BFSP2, BHLHE40, BICD1, BLCAP, BMP7, BMPR2, BNC1, BNIP1, BNIP2, BOC, BPIFC, BRAT1, BRCA1, BRD7, BRI3BP, BRINP3, BRWD1, BSDC1, BUD31, C1D, C1QTNF2, C2CD2, C5, CA9, CAB39L, CACNA1D, CACNA1G, CAPN9, CARF, CARMIL2, CARS2, CASP2, CBFA2T2, CBLB, CBX6, CBX7, CBY1, CCDC124, CCDC134, CCDC149, CCDC178, CCDC33, CCDC63, CCDC70, CCDC82, CCDC90B, CCL20, CCN1, CCNJL, CCR9, CCT6A, CD47, CD72, CDC42BPA, CDCA8, CDH23, CDH8, CDHR1, CDIP1, CDK13, CDK6, CDKAL1, CDR2, CDR2L, CDV3, CELF6, CENPM, CENPO, CEP112, CEP135, CEP162, CEP89, CERK, CFAP184, CFAP44, CFAP92, CGA, CHAD, CHD2, CHDH, CHID1, CHMP4B, CHST10, CHST3, CHSY3, CIAPIN1, CILK1, CIRBP, CKS2, CLCN2, CLEC3A, CLK3, CLK4, CLPS, CLXN, CNBP, CNOT2, CNTN4, CNTN6, CNTRL, COG2, COG3, COG8, COL11A1, COL13A1, COL23A1, COL24A1, COL8A1, COLEC12, COQ9, CPLX3, CPOX, CPSF4, CREB3, CREB3L2, CREBBP, CREBRF, CRHR2, CRIPT, CRY1, CSPG4, CSRNP1, CSTF2, CTCF, CTDSPL, CTDSPL2, CTXN1, CUEDC2, CUX1, CUX2, CWH43, CXADR, CXCR6, DAB2IP, DALRD3, DAW1, DAZL, DBNDD2, DCAF17, DCDC2B, DCLK3, DCP1A, DCSTAMP, DCT, DCUN1D4, DDX17, DDX3X, DDX52, DENND11, DENND2C, DGKI, DHRS12, DHX15, DHX37, DHX8, DIAPH2, DIRAS1, DIS3L, DLG1, DLGAP4, DLGAP5, DLX5, DMC1, DNAAF10, DNAJB12, DNAJB6, DNAJC27, DNAL4, DND1, DOCK8, DOK5, DOK7, DPM1, DPP10, DPYS, DRC4, DUSP14, DYNLRB2, DYNLT2B, E2F1, E2F3, EBF1, ECE2, ECHS1, EDC3, EDEM1, EEF1D, EEF2K, EFCC1, EFNB1, EFR3B, EGR1, EHD3, EIF1AX, EIF3H, EIF3I, EIF4E1B, EIF4G1, EIF4G3, ELOVL5, EPAS1, EPB41L1, EPHA10, EPHB3, EPN3, ERBB4, ERCC6, ERGIC1, ERICH6B, ERLIN1, ETFBKMT, ETS2, ETV4, EXO1, EXOC1, EXOC3, EXOC4, FAAP24, FAM114A2, FAM117B, FAM131A, FAM133B, FAM167B, FAM229A, FAT2, FBN3, FBXL15, FBXO34, FBXO7, FBXO9, FGFR4, FHDC1, FKBP5, FNIP1, FOXL2, FRYL, FTO, FUBP1, FYCO1, FYN, G3BP1, GAB3, GAD1, GADD45B, GAK, GAL, GALK1, GALNT1, GALNT10, GAP43, GATAD1, GBA2, GCGR, GCLC, GCM1, GCNT3, GDF11, GFUS, GGA3, GHITM, GHRH, GINM1, GJB7, GLRA1, GLT1D1, GMNN, GNA12, GNA13, GNG7, GNL2, GOLM2, GORASP2, GOSR2, GP5, GP9, GPATCH1, GPC6, GPR143, GPR161, GPR180, GRAMD4, GRB2, GREB1L, GRHL2, GRIA1, GRIK2, GRPEL1, GSDME, GSN, GSTK1, GTF2A2, GTF2F2, GTPBP1, GTPBP8, GTSF1, GULP1, H3-3B, HACD2, HACE1, HAO1, HARS1, HAS3, HDAC1, HEATR6, HECTD4, HELLS, HEXA, HGFAC, HGS, HHLA2, HID1, HIPK1, HLF, HMGA2, HMOX2, HNF1B, HNRNPAB, HNRNPM, HOXC4, HOXC5, HP1BP3, HS3ST3A1, HSPH1, HUNK, HVCN1, HYCC1, IDS, IDUA, IFT57, IGF2R, IGSF11, IGSF22, IGSF9B, IK, IL15, IL6, IMPDH2, ING1, INO80C, INPP4B, IPO9, IQCC, ISY1, ITGB4, ITIH2, ITIH5, JADE2, JAM3, JOSD1, JPT1, KATNA1, KBTBD2, KCNA10, KCNA2, KCNC4, KCNG1, KCNJ16, KCNJ4, KCNMB4, KCNRG, KCNU1, KCTD19, KCTD2, KCTD4, KDELR3, KDM3B, KDM4A, KEL, KHDRBS1, KIAA0232, KIAA0586, KIF17, KIN, KLF10, KLF13, KLHL7, KMT2C, KNTC1, KPNA3, KPNA6, KPNA7, KTN1, LAMC1, LAMC2, LAMTOR5, LARS2, LATS1, LCK, LCTL, LEPR, LGALS3, LHFPL5, LIMCH1, LIMD1, LIN28B, LINGO1, LMO3, LRGUK, LRIG2, LRIT2, LRP11, LRP12, LRRC20, LRRC36, LRRC45, LRRC66, LRWD1, LSAMP, LSM5, LY86, LZTFL1, LZTR1, MAFG, MAGI3, MANBAL, MAP1LC3C, MAP1S, MAP2K1, MAP2K6, MAP7, MAP7D2, MAPK13, MAPK14, MAPK1IP1L, MARCKSL1, MAS1, MASP1, MAST4, MASTL, MC1R, MCC, MCF2, MCM3AP, MCM4, ME3, MED13L, MEGF11, MEI1, MEIKIN, MELTF, MEOX1, METTL8, MFAP3, MGAT1, MGST1, MICU1, MIF4GD, MIGA1, MIS18A, MKKS, MLYCD, MMD, MOCS3, MORC2, MORF4L1, MRAP, MRAP2, MRPL14, MRPL18, MRPL33, MRPL38, MRPL45, MRPL58, MRPS17, MRPS28, MRPS7, MSMP, MTCL2, MTERF2, MTFR2, MTG1, MYADML2, MYCBPAP, MYH15, MYL2, MYLK, NAGA, NAP1L1, NAPRT, NAV1, NAXD, NBR1, NCALD, NCF2, NCOA1, NDUFA2, NDUFA6, NECAB3, NEXN, NHS, NHSL3, NIPAL1, NIPSNAP2, NKX2-5, NME5, NMNAT2, NMS, NMU, NOAZFP, NOTUM, NOX1, NPFFR1, NPR2, NRG3, NSD1, NUDT7, NUFIP1, NUP43, NUP85, NYX, OCIAD2, ODF1, OLFML3, ORAI2, OSBPL3, OSBPL8, OTUD7A, P4HA2, P4HB, P4HTM, PAK5, PALD1, PAOX, PARD6B, PAX2, PCDH19, PCF11, PCK1, PCMT1, PCTP, PCYT1A, PCYT2, PDAP1, PDCD1, PDCD6, PDCL2, PDCL3, PDE1C, PDE4B, PDE6B, PDE7B, PDGFB, PDLIM1, PDLIM4, PDSS1, PDZD11, PEF1, PEX1, PFDN4, PGM5, PHETA1, PHF11, PHKG1, PHOX2B, PHTF1, PHYKPL, PIGF, PIGT, PIK3C2G, PIK3CB, PIRT, PLCB1, PLCD1, PLCL2, PLD5, PLXNA2, PMEPA1, PNLDC1, PNO1, POFUT2, POLR2J, POLR3E, POMC, PPA1, PPIL4, PPP1CC, PPP1R14D, PPP1R27, PPP2CA, PPP3R1, PPP6R3, PPTC7, PRDM15, PRDM4, PRKAR2A, PRKDC, PRKRIP1, PROK1, PRSS23, PSD, PSMA3, PSMD2, PSMG1, PSPH, PTCD1, PTCHD3, PTP4A2, PTPN1, PTPN11, PTPN22, PTPN5, PTPRB, PTPRF, PTPRN2, PTPRR, PTPRU, PTTG1, PWP1, PXMP4, PYCR1, QRICH1, RAB14, RAB20, RAB30, RAB43, RAD9B, RAE1, RAF1, RALA, RAN, RAPGEF6, RARS2, RASA2, RASGEF1C, RBBP4, RBKS, RBM15, RBM38, RBM48, RBMX, RCBTB1, RECQL5, REEP2, RERE, RESF1, REV3L, RFTN1, RFX4, RGMA, RGP1, RGS12, RGS9, RHOQ, RHOV, RHPN2, RIC8B, RIMBP2, RIMS2, RIPK4, RIPOR1, RIPOR2, RIPOR3, RIPPLY2, RND2, RNF150, RNF216, RNLS, RNPC3, RNPEP, ROCK1, RP9, RPAP3, RPH3A, RPL26L1, RPL3, RPL4, RPL6, RPL8, RPN2, RPP14, RPS6KA3, RRM2B, RSBN1, RSPO1, RTCB, RTKN2, RTP5, SACM1L, SAP30BP, SAR1A, SARNP, SBNO2, SCAF4, SCARB1, SDC4, SDHAF3, SECISBP2, SEL1L, SEMA4D, SEMA7A, SETDB2, SFT2D2, SGCB, SH2B2, SH2B3, SH2D5, SH3GL3, SHC3, SHISA8, SHROOM2, SIRT7, SKP1, SLAIN2, SLC10A4, SLC12A4, SLC15A4, SLC15A5, SLC16A1, SLC16A14, SLC16A4, SLC16A5, SLC16A6, SLC19A3, SLC25A10, SLC25A19, SLC25A20, SLC25A30, SLC25A46, SLC26A1, SLC26A8, SLC30A9, SLC35A1, SLC35A4, SLC35B4, SLC35F5, SLC4A1AP, SLC51A, SLC6A17, SLC6A20, SLC7A9, SLU7, SLX4, SLX4IP, SMARCA1, SMG7, SMIM5, SMIM8, SMPD2, SMURF1, SNAP25, SNCAIP, SNRPD1, SOCS4, SOCS7, SOD2, SOD3, SORBS1, SORCS2, SOST, SPAG8, SPARC, SPATA18, SPATA20, SPHKAP, SPINT1, SPO11, SPRYD7, SRC, SRCIN1, SREBF2, SREK1, SRPK1, SRPX2, ST3GAL3, ST3GAL6, STAC, STC2, STING1, STK11, STOM, STON2, STRA6, STRIP1, STX2, SUGCT, SUMF2, SUMO2, SUN2, SUPT7L, SYNC, SYNGR1, SYNGR2, SYNRG, SYS1, SYT2, SYT6, SYTL4, TAB1, TADA2A, TADA2B, TAF13, TAF3, TAF6, TANGO6, TBC1D14, TBL1X, TBL1XR1, TBPL2, TCF20, TCF25, TCF7, TCP1, TCTN1, TDP2, TDRD12, TEAD3, TEC, TENT4A, TENT4B, TESK1, TFPI2, TFRC, TGDS, TGS1, THOC1, THPO, TIMM44, TIMM9, TIPIN, TIPRL, TK1, TKT, TLE4, TLK1, TLN1, TMC6, TMCO6, TMEM100, TMEM106A, TMEM108, TMEM132B, TMEM132C, TMEM132D, TMEM132E, TMEM139, TMEM175, TMEM178B, TMEM185A, TMEM234, TMEM252, TMEM263, TMEM33, TMEM39B, TMEM40, TMEM63B, TMEM8B, TMX4, TNFRSF13C, TNK2, TNMD, TOPBP1, TP53TG5, TPD52, TPM2, TPPP3, TPT1, TRAF3IP2, TRAFD1, TRAP1, TRIM13, TRIM2, TRIM33, TRIM47, TRIM65, TRIM7, TRIP12, TSC22D1, TSLIG1, TSPAN6, TSSK3, TUBGCP2, TULP1, TXK, TXLNA, TYW2, UACA, UBE2B, UBE2V2, UBL7, UBR5, UIMC1, ULK3, UNC13D, UNC5A, UNK, USP14, USP33, USP9X, USPL1, VAT1, VAT1L, VILL, VMO1, VPS18, VPS29, VPS41, VWA3A, VWA5B2, WBP2, WBP2NL, WDFY2, WDHD1, WDR12, WDR55, WDR6, WDR88, WEE2, WNT9B, WSCD1, WTAP, XDH, XKR4, XKRX, XRCC2, YAE1, YARS1, YME1L1, YTHDC2, ZBTB21, ZBTB38, ZBTB8B, ZC3H3, ZDHHC1, ZFYVE19, ZIC3, ZMAT2, ZNF292, ZNF341, ZNF346, ZNF385D, ZNF474, ZNF511, ZNHIT6, ZP4, ZWILCH, ZZZ3

Column: fgene-12-627384.nxml--Gene_name
Caption: (Figure 3A). Except for SEPP1, the other nine DEGs were up-regulated in LG testis (**Table 2**)  Differentially highly expressed mRNA related to spermatogenesisRSPH1SPATA4CAPZA3LRRC18SEPP1TSSK6RNF141ODF2KCNU1CCDC42
Genes (10): CAPZA3, CCDC42, KCNU1, LRRC18, ODF2, RNF141, RSPH1, SELENOP, SPATA4, TSSK6
